Gene lists read by software from the paper's tables and supplementary files (Rummagene). Names were converted to human gene symbols, whatever the organism studied; row order is not kept.

Genes (47): PRTN3, SULT1A1, CD14, PLBD1, MMRN1, PLP2, FGB, RAB27A, BPI, HP, FGG, S100A6, S100A8, AZU1, EPX, FSCN1, DEFA1, MMP9, ITGB3, KCTD12, RNASE3, LGALS3, TUBA4A, TUBB1, HK3, STOM, MNDA, ANXA5, ITGA2B, CTSS, ANXA3, FGA, TYMP, LYZ, PPBP, FCN1, CKAP4, NCF2, CYBB, ELANE, CTSG, S100A9, CD36, PF4, LTF, BASP1, DEFA3
Column: v1.xml-Table_1-Protein

Paper: PMC5500908
